Source: Rummagene, which extracts columns of genes from supplementary tables. Genes are given as human symbols even where the study used another organism, and not in the table's order.

Genes (8): ATM, BRCA2, H2AX, MLH1, PIK3CA, RB1, SOX2, TP53
Column: 13039_2017_Article_310.nxml--Unnamed_1
Caption: these three tumors shared several genomic imbalances in almost all chromosomes, excluding chromosomes 9, **2**  Several genomic imbalances identified in the three tumor samples and their clinical association described in the literatureGenesSEMA3FMLH1FHITPIK3CASOX2PALLDDDX60LING2FAT1EGFRCDKN2ACDKN2BFADDANO1CTTNCCND1MRE11AATMH2AFXBRCA2RB1TP53SMAD4GALR1CYB5R3

Paper: PMC5387319
